Paper: PMC12888123
Source: Rummagene, which extracts columns of genes from supplementary tables. Genes are given as human symbols even where the study used another organism, and not in the table's order.

Column: 12885_2025_15499_MOESM1_ESM.docx-3-Gene_Target
Genes (12): ACADVL CPT1A CREBBP EP300 FABP4 KAT2B MDM4 NCOA1 PPARGC1A SIRT1 TIGAR TP53INP1
